Paper: PMC3718810
Gene lists read by software from the paper's tables and supplementary files (Rummagene). Names were converted to human gene symbols, whatever the organism studied; row order is not kept.

Column: pone.0069090.nxml--SOCS1
Caption: genes associated with the JAK-STAT pathway to contain miR-19a target sequences in their 3’UTR (**Table 1)**  JAK-STAT proteins containing miR-19a target sitesSOCS1SOCS3SOCS5SPRED2SPRY3STAM2STAT2PIK3R3CCND1CCND2CNTFRCUL5
Genes (11): CCND2, PIK3R3, SOCS5, CNTFR, CCND1, SPRY3, SOCS3, SPRED2, STAM2, STAT2, CUL5
